Paper: PMC11016634
Gene lists read by software from the paper's tables and supplementary files (Rummagene). Names were converted to human gene symbols, whatever the organism studied; row order is not kept.

Column: crt-2023-1059-Supplementary-Table-S1.pdf-0-Gene_ID
Genes (31): MST1R, AKT1, FH, RINT1, RAD51D, PALB2, KDM5A, IDH2, IFNGR1, ERBB2, NFE2L2, PIK3CG, SOCS1, MAPK1, ATRX, ACVR1B, MLH3, EPHA5, BCL2L1, TOP2A, FANCG, CDK12, EXT1, CIC, CASP8, PRKAR1A, DICER1, PDGFRA, SERPINB4, GATA3, TBX3

Column: crt-2023-1059-Supplementary-Table-S1.pdf-0-Unnamed_0
Genes (31): PRKN, CBFB, PIK3CA, SETD2, KDM5C, FANCL, NFKBIA, PIK3R1, BCOR, TSC1, PTCH1, RAD52, JAK1, GNAQ, EXT2, SOX2, AKT2, EPHB1, TCF7L2, CRKL, FLCN, MAX, IGF1R, CDK6, RNF43, AURKA, MUTYH, DNMT3A, KMT2A, ERBB3, ALK

Column: crt-2023-1059-Supplementary-Table-S1.pdf-0-Unnamed_1
Genes (29): PIK3CB, AURKB, RAD54L, KDM6A, EPHB6, JAK2, PIK3R2, GNAS, MYC, MCL1, PTCH2, ESR1, SOX9, RPTOR, IKBKE, AKT3, BLM, CSF1R, FANCM, CBL, CDK8, DOT1L, FLT1, SF3B1, APC, NKX2-1, TSC2, EZH2, PARP1

Column: crt-2023-1059-Supplementary-Table-S1.pdf-0-Unnamed_2
Genes (31): KMT2C, EIF1AX, IKZF1, AR, GRIN2A, PTPN11, CCND1, NOTCH1, PTEN, FBXW7, ERBB4, MDM2, TET2, PAX5, KIT, FLT3, ARAF, PMS1, RARA, BMPR1A, CTCF, MYCL, FAS, CDKN1A, KDR, SPOP, AXIN1, AMER1, RUNX1, TSHR, SLX4

Column: crt-2023-1059-Supplementary-Table-S1.pdf-0-Unnamed_3
Genes (31): MDM4, CDKN1B, FAT1, PBRM1, PTPRD, CTNNA1, GRM3, NOTCH2, BRAF, RAF1, MYCN, ABRAXAS1, FGFR2, CCND2, SMAD2, SDHA, FLT4, ERCC1, KRAS, SRC, TGFBR2, MPL, EMSY, ARID1A, PMS2, RB1, IL7R, KEAP1, U2AF1, AXIN2, BRCA1

Column: crt-2023-1059-Supplementary-Table-S1.pdf-0-Unnamed_4
Genes (31): FAT2, ERCC3, PCK1, SDHAF2, INPP4B, MRE11, BRCA2, CDKN2B, EP300, CDK4, ARID1B, MED12, RAC1, SMAD3, AXL, STAG2, FANCA, LRP1B, FOXA1, MYD88, VEGFA, FGFR3, CUL3, CCND3, HDAC1, POLD1, NOTCH3, RBM10, TMEM127, RET, MAP2K1

Column: crt-2023-1059-Supplementary-Table-S1.pdf-0-Unnamed_5
Genes (31): ROS1, B2M, FGF19, MS4A1, MET, RAD50, CCNE1, NBN, PDCD1, FANCC, ERCC4, POLE, VHL, STAT3, RECQL, NPM1, ARID2, FOXL2, CDKN2C, SDHB, CYLD, MEF2B, TMPRSS2, SMAD4, CDKN2A, EPAS1, IRF2, BRD4, FGFR4, HGF, MAF

Column: crt-2023-1059-Supplementary-Table-S1.pdf-0-Unnamed_6
Genes (31): RECQL4, BAP1, NCOR1, FOXP1, NSD1, GNA11, STK11, MEN1, FANCD2, MAP2K2, CEBPA, DAXX, POT1, CD274, IRS2, FGF3, ASXL1, TP53, EPCAM, BRIP1, WRN, SMARCA4, SDHC, TNFAIP3, RAD51, MSH2, PDCD1LG2, CREBBP, HNF1A, MTOR, ERCC5

Column: crt-2023-1059-Supplementary-Table-S1.pdf-0-Unnamed_7
Genes (31): SMARCB1, NRAS, BTK, FGF4, RHOA, MITF, DDR1, NF1, SUFU, ATM, FUBP1, NTRK1, NTHL1, EPHA2, WT1, RAD51B, TNFRSF14, PPP2R1A, PDGFRB, MSH3, JAK3, CDC73, FANCE, BARD1, HOXB13, MAP2K4, HRAS, SDHD, CTNNB1, ERG, CHEK1

Column: crt-2023-1059-Supplementary-Table-S1.pdf-0-Unnamed_8
Genes (31): SERPINB3, FANCF, IFNG, IDH1, PRDM1, NF2, NTRK3, JUN, ERRFI1, GALNT12, CHEK2, EPHA3, CDH1, ATR, XPO1, SYK, BCL2, EGFR, RICTOR, MLH1, PDK1, RAD51C, NTRK2, ABL1, DDR2, MSH6, TOP1, CARD11, FGFR1, MAP3K1, SMO

Column: crt-2023-1059-Supplementary-Table-S1.pdf-1-XRCC2
Genes (33): FOXO3, CBR1, CYP19A1, HEY1, EIF4A2, CSMD1, ARNT, CHD6, SHH, ANKRD30B, H2BC11, H4C9, BCL2L11, ATP1A1, AFF2, C3orf70, GMPS, DDX5, FAT3, GSTP1, FGF23, COL5A2, ZNF804B, HSPD1, ACIN1, DNM2, GABRA6, E2F3, HOXA13, EWSR1, CD5L, EPOR, CLTC

Column: crt-2023-1059-Supplementary-Table-S1.pdf-1-ZMAT3
Genes (33): ASCL4, CYP1A1, DNMT1, CHD8, FOXQ1, FGF6, DEK, GATA1, EPPK1, EME2, LSMEM1, CBR3, HOXA3, GUSB, GNA13, CSMD3, ACTB, CD74, HSPH1, H2BC12, EZR, CNOT3, COL5A3, ATP2B3, EIF4G3, APEX1, H1-2, SI, AFF3, EBF1, FAT4, BCL3, H3-4

Column: crt-2023-1059-Supplementary-Table-S1.pdf-1-ABCA13
Genes (33): C8orf34, H3-3A, CNOT4, ASH1L, CHD9, FRMPD4, ACTG1, GATA2, CDA, ECT2L, FLG, FCGR1A, HLA-A, CYP1B1, AHNAK, APOBEC3B, CILK1, F8, DHX35, EPS15, DNMT3B, BRSK1, H2BC17, CSNK1A1, BAZ2B, H1-3, BCL6, COPS2, GNG2, COL26A1, HOXA9, ELAC2, LRTM3

Column: crt-2023-1059-Supplementary-Table-S1.pdf-1-ABCB1
Genes (33): ELF1, HLA-B, GPC3, H3C2, CPS1, EML4, BBC3, CNTN1, CCNA1, ARAP3, DHX9, H3-3B, FAM131B, CYP2A13, FUS, CDH11, ERBIN, ACTG2, CHFR, FLI1, DOCK2, FCGR2A, ICOSLG, CSNK1G3, ASMTL, BCL9, CACNA1E, BRWD1, AKAP9, GFRAL, EED, HOXC13, H1-4

Column: crt-2023-1059-Supplementary-Table-S1.pdf-1-ABCC1
Genes (32): ASPM, CNTN5, FXR1, FLNC, DOCK7, ADGRA2, DIAPH1, ALB, BTLA, ARFGEF1, HLA-C, ACVR2A, EEF1A1, H2AC6, ERCC2, CHI3L1, H3-5, FAM135B, GIGYF1, EPC1, ID3, CADM2, CCNB3, BCORL1, CDH18, BBS9, ELF3, HOXD11, H3C3, CTLA4, FCGR2B, CYP2C8

Column: crt-2023-1059-Supplementary-Table-S1.pdf-1-ABCC11
Genes (32): BUB1, FMN2, BCAS1, HCLS1, CCT3, SUCLG1, CHN1, HLF, ELMO1, ESR2, ASTN1, ACVRL1, TTF1, GPS2, AMOT, HOXD13, DPYD, GKN2, DIS3L2, H2AC11, IFITM3, EPHA1, CALR, CRLF2, BCR, H3C4, CTNNA2, FCGR3A, EGFL7, FYN, CNTNAP1, ARFGEF2

Column: crt-2023-1059-Supplementary-Table-S1.pdf-1-ABCC2
Genes (33): HMCN1, ASXL2, ADAM29, ANGPT1, TENT5C, CDK13, EPHA4, BCL10, DLC1, CRNKL1, FZD1, ELN, DRGX, EGR3, CTNND1, GPX1, FN1, IGF1, FCRL4, CNTNAP5, ARHGAP29, GLB1L3, CCT5, H2AC16, KNSTRN, HCN1, CAMTA1, BIRC3, CYP3A4, H3C7, HSD3B1, ETS1, CIITA

Column: crt-2023-1059-Supplementary-Table-S1.pdf-1-ABCG2
Genes (33): ETV1, H3C8, ATIC, GLI1, CRTC1, G3BP1, DTX1, ARHGAP35, FNDC4, CLDN18, NUTM1, H2AC17, HDAC4, EPHA7, ANK3, CUX1, HSP90AA1, BRINP3, ADAMTS5, CASP1, FGF10, ZNF521, CHD1, COL1A1, IGF2, BMPR2, DMD, CYP3A5, CCT6B, GRB7, EIF2AK3, BCL11A, HNF1B

Column: crt-2023-1059-Supplementary-Table-S1.pdf-1-ABL2
Genes (32): ADCY1, ANKRD11, GLI2, CLP1, AGO3, HSP90AB1, H3C10, BCL11B, DCC, CASQ2, FOXA2, C1QA, FGF12, BNC2, ZNF638, COL2A1, IGF2R, GSK3B, DUSP22, ARID4B, ATP11B, DNAH6, G3BP2, FAP, ETV5, CSF1, EPHB2, HNRNPDL, CHD1L, CXCR4, HDAC9, CD22

Column: crt-2023-1059-Supplementary-Table-S1.pdf-1-ACACA
Genes (33): CD33, IGLL5, ZNF750, CYBA, FGF14, CSF3R, FASLG, BCL2A1, DDX3X, BPTF, EIF3A, COL5A1, GAB2, ARID5B, AFF1, EPHB4, GLI3, ETV6, CLSPN, FOXO1, HECW1, CBLB, HOXA11, H2BC5, C1S, ANKRD30A, CHD4, DYSF, DNAJB1, GSTM5, ATP12A, HSPA8, H3C11

Column: crt-2023-1059-Supplementary-Table-S1.pdf-2-IKZF2
Genes (33): INPP4A, KLK1, REL, PDE4DIP, MN1, TXNIP, MECOM, SH3PXD2A, KALRN, TRIM58, SNX29, SLC34A2, OR2T4, PLXNB2, MACF1, SVEP1, NCOA3, PREX2, RXRA, PSMB1, NOS3, NUMA1, PTPRT, TNFSF11, TFDP2, PIK3C3, PAK1, SERPINA7, SRGAP1, ELOC, ADGRL2, ROBO2, MYH14

Column: crt-2023-1059-Supplementary-Table-S1.pdf-2-IKZF3
Genes (33): MNDA, PAK3, SLCO1B3, MEF2C, TYMS, TFE3, ROBO3, SYNCRIP, PTPRU, KRTAP5-5, PSMB5, PIM1, TCF12, SOD2, KAT6A, RELN, SETBP1, TNN, NOTCH4, NUP107, NCOA4, OR4A15, MAD1L1, PDGFB, BRD2, PRF1, RYR1, MYH9, INPPL1, TRIO, SRGAP3, LPP, PNRC1

Column: crt-2023-1059-Supplementary-Table-S1.pdf-2-IL10
Genes (33): MYO3A, SOS1, KAT6B, SLIT1, SYNE1, TCF3, L3MBTL1, NQO1, PRKAA1, INSR, SETDB1, NCOR2, RAB35, POLQ, TP53BP1, RFC1, RYR2, TYR, LRP2, SRSF2, TRPC5, ROCK1, MNX1, TGFBR1, PTGS1, OR4C6, NUP210, PDILT, BRD3, MGA, PKD1L2, PASK, MAGI2

Column: crt-2023-1059-Supplementary-Table-S1.pdf-2-IL1RAPL1
Genes (33): MYOD1, TAF1, LAMA2, TRRAP, UBE2D2, MSH4, PKHD1, POM121, MIB1, SBDS, THBS2, PTGS2, RGS3, NCSTN, TP63, SF1, NUP93, PRKCB, PAX3, SRSF7, OR5L2, TCF4, RAC2, SOX10, LRP4, RPGR, MAML2, NR1I2, PER1, KCNJ5, SIN3A, IRF4, SLIT2

Column: crt-2023-1059-Supplementary-Table-S1.pdf-2-IL21R
Genes (33): IRF6, PGR, NR2F2, RAD21, NAP1L1, NUP98, RPS6KB1, SLC16A1, SMARCD1, MIOS, RHEB, NDUFA13, STAG1, SF3A1, SCUBE2, LATS1, TCL1A, KCNQ2, OR6F1, MAML3, PLAG1, PAX7, POM121L12, TJP1, TP73, MSN, PRKCI, TSHZ2, PTPN13, UBR5, LRP5, TAF15, SOX17

Column: crt-2023-1059-Supplementary-Table-S1.pdf-2-IL6
Genes (33): STAT1, SMARCE1, MSR1, NR4A2, RPS6KB2, MAP3K13, TAF1L, PC, NAV3, OBSCN, RHOH, KDM2B, TEC, TLE1, PTPN2, SFPQ, TPM3, PLCB1, PRKDC, SPEN, UGT1A1, PHF1, POU2AF1, LRP6, IRS1, NFATC4, LATS2, MRTFA, P2RY8, RAD54B, TSHZ3, SDC4, SLC1A2

Column: crt-2023-1059-Supplementary-Table-S1.pdf-2-IL6ST
Genes (32): CYP2D6, NFE2L3, PPM1D, LCP1, RSPO2, SGCZ, P4HB, NRG1, CDH23, SLC22A16, LRRC7, TENM3, PLCG1, SEC31A, KEL, MAPK3, TLL2, ITGB3, NCAM2, RANBP2, TAL1, UMPS, OGDH, MTHFR, PTPRB, SPRR3, PHF6, PCDH18, PRRX1, SMC1A, RHOT1, TPR

Column: crt-2023-1059-Supplementary-Table-S1.pdf-2-IMPG1
Genes (33): RSPO3, PPP1R17, TRAF2, RASA1, OMD, PLCG2, KIF5B, NRP2, SUCLG2, TUBA3C, SMC1B, NKX3-1, MLLT3, LRRK2, RIT1, PABPC1, PTPRK, SEMA3A, PIK3C2A, TBL1XR1, TERT, NCF2, SGK1, MCC, ITK, SPSB4, SLC67A1, PRX, LEF1, PCSK6, UPF3B, MTRR, TLR4

Column: crt-2023-1059-Supplementary-Table-S1.pdf-2-ING1
Genes (33): SNCAIP, OPCML, MUC5B, NLRC3, MMP11, TLX3, NCF4, RUNX1T1, TRAF7, RASGRP1, PSG2, PIK3C2B, PLK1, SEMA3E, PCSK7, USH2A, MCM3, RNASEL, SULT1A1, LYN, KLF4, PABPC3, LGALS8, TET1, TBX15, SPTA1, SH2B3, ITSN1, NRXN1, PTPRO, SLC22A2, PPP6C, TUBB3

Column: crt-2023-1059-Supplementary-Table-S1.pdf-2-INHBA
Genes (33): RUNX2, PLXNA1, NOD1, PIK3C2G, TFDP1, PAG1, LZTS1, TMEM132D, SH2D1A, SRD5A2, PTPRS, USP6, TRIM24, SLC22A3, NTM, JARID2, ROBO1, TUSC3, PDCD11, SNTG1, RBL1, PRDM16, MYH11, MMP2, LIFR, OR11G2, MDC1, KLHL6, NCK1, SEMA6A, TBX22, PSIP1, SUZ12

Column: crt-2023-1059-Supplementary-Table-S8.pdf-0-Unnamed_0
Genes (16): GNAS, HOXB13, SPOP, PPM1D, EGFR, MYC, GATA3, RAD51C, MPL, VHL, MDM4, CDK12, KRAS, ERBB2, CDKN2A, BRIP1
